Paper: PMC11099951
Source: Rummagene, which extracts columns of genes from supplementary tables. Genes are given as human symbols even where the study used another organism, and not in the table's order.

Column: CRJ-18-e13755.nxml--Gene
Genes (6): ABL1 FADD CCNB2 TNFSF14 CORO1A GAPDH
